Paper: PMC4951087
Source: Rummagene, which extracts columns of genes from supplementary tables. Genes are given as human symbols even where the study used another organism, and not in the table's order.

Column: pone.0159638.s007.xlsx-Sheet1-human
Caption: specific description of the comparative analytical results of the 246 transcripts is offered in (**S6 Table**)  Comparative analytical result.(XLSX)  Click here for additional data file
Genes (117): EI24, MAML2, VEGFA, RBMS3, LRP6, CCDC71L, KLHL3, GLDN, ANK3, MLLT3, EYS, CRKL, ABL2, PSD3, ZNF75A, VGLL3, SKI, NIN, ATP7A, SSNA1, C6orf62, FGF13, USF3, ANKS1A, IRS2, TMEM245, FOXN2, PLXNA2, SLC24A2, ZBTB41, TJAP1, SOX12, HMGN1, SCN2B, MOSMO, SLC12A7, TTPAL, TRDN, EPG5, HOXA6, PRR14L, CDK6, RAD23B, IMPG2, ZNF322, ZNF516, GATAD2B, TNFRSF21, APLN, NFATC2, APBB1, CCDC9, P2RY2, RC3H1, NTN1, TSHZ1, TMEM158, TRPM7, RPSA2, AMMECR1, VAPB, ATP2B4, TRIM47, CREBRF, POU2F1, LPP, XPR1, ATXN7L1, ERBB4, SULF2, DGKH, JUN, TENM4, CDKL5, BTG1, RNF217, PRKCA, EIF4E2, MGRN1, CCNJ, TULP4, BICD1, HNRNPR, PPP1R14C, ENAH, CRY1, EIF4G3, PPM1A, TRIM44, HLF, ZBTB20, PLXDC2, GXYLT1, IFFO2, PDGFB, STK4, HSBP1, PTAR1, ARVCF, PAIP2B, OTUD5, RABGAP1L, TGFBR3, RIMKLB, HNRNPU, RBM12, DISC1, UBALD1, RAPGEF1, RTN4, BRD2, CDKN2C, UMAD1, SPTAN1, RPL17, CTSD, HIPK2

Column: pone.0159638.s007.xlsx-Sheet1-cattle
Caption: specific description of the comparative analytical results of the 246 transcripts is offered in (**S6 Table**)  Comparative analytical result.(XLSX)  Click here for additional data file
Genes (69): ENO3, ARMC12, POU2F1, ZFAND5, TENM4, LRP6, RAB30, VPS13B, IRS2, RALGPS2, ITPRIP, P2RY2, ATP7B, TRPM7, GFOD1, CCDC9, DRC8, RIMKLB, UNC5B, RPSA, FOXO3, TGFBR3, APLN, RABGAP1L, TMEM158, PPP1R14C, RBM12, TNFRSF21, ZNF592, NTN1, EIF4G3, PANK3, FGF13, ZNF75A, SPTAN1, CDKN2C, TJAP1, AMMECR1, SLC12A7, SKI, SYS1, APAF1, ZNF322, EI24, SULF2, BRD2, RTN4, ZBTB41, KBTBD3, MBNL1, TTLL7, LAPTM4B, DHX36, TIMM13, HMGN1, STK17B, BTG1, CLCN5, ANKS1A, PDGFB, ACKR2, LBX1, RBMX2, NIN, RAD23B, HNRNPU, CUEDC1, MLLT3, ANKRD9

Column: pone.0159638.s007.xlsx-Sheet1-NEIGHBOUR
Caption: specific description of the comparative analytical results of the 246 transcripts is offered in (**S6 Table**)  Comparative analytical result.(XLSX)  Click here for additional data file
Genes (173): CNBD2, RBMX, PLXNA2, PSD3, TULP4, ZNF75A, METTL21A, MLLT3, BRD2, VAPB, ARID4A, CTBP2, LMNB2, IYD, POU2F1, LRRC73, LRP6, SLC38A2, RBMS3, ZMIZ1, DISC1, ADCY2, HNRNPR, TRIM65, SULF2, KBTBD3, ZFAND5, CREBRF, TNFRSF21, HIPK2, HOXA6, OCRL, ARRDC3, PEG10, TSHZ1, TBL1XR1, ZNF592, ANAPC2, DGKH, KYAT1, VEGFA, APBB1, XPR1, TRDN, LPP, SYS1, MTTP, RAD54L2, RC3H1, NRSN2, RBBP8, ATP7A, NIN, VGLL3, FRZB, SEC14L1, RIMKLB, KANK4, ZBTB41, PIK3R5, ANKRD13B, PRR14L, UNC5B, FOXN2, CCNJ, HSPA8, PRKCA, STK17B, FGD5, RNF217, MAML2, BCL6, HLF, SETD7, GATAD2B, MSRB2, TGFBR3, ARHGAP10, TTPAL, ALG11, PIK3CG, LAPTM4B, PANK3, CD247, FOXO3, CDK6, IFFO2, LBX1, EPG5, TRIM44, FERMT1, ANGPT1, CUEDC1, CLVS2, ZBTB37, BTRC, NFATC2, RBM12B, ENO3, MORN1, DHX36, KCND1, C5AR1, HP1BP3, MBNL1, FRMD8, GLDN, RTN4, SAE1, CDKL5, LRRFIP2, FRMD6, PTCRA, MGRN1, CRY1, AMMECR1, ERBB4, APAF1, RPS29, ZNF516, SCN2B, MEOX2, SLC49A4, ZBTB20, ANKS1A, RGS22, PPM1A, CRKL, LAX1, NCBP2, COL4A1, CDKN2C, WWTR1, MTMR10, ACTRT2, NAGK, TRIP13, RAD23B, TTLL7, STX8, ARMC12, PC, USF3, RBM12, SLC24A2, BTG1, MKLN1, ITPRIP, TMEM114, KLHL3, P2RY6, TMEM245, ARID2, TRPM7, GFOD1, PDGFB, HNRNPU, IMPG2, RAB30, TECPR2, DRC8, STK4, GXYLT1, FAM133B, CCDC6, RAPGEF1, PLXDC2, CSRNP1, PTAR1, PHF3, TSPAN4, TENM4, ABL2
